Source: Rummagene, which extracts columns of genes from supplementary tables. Genes are given as human symbols even where the study used another organism, and not in the table's order.

Genes (1019): A4GALT, ABCA1, ABCB1, ABCB9, ABCC4, ABCC5, ABCG1, ABHD17C, ABHD3, ABTB3, ACSL4, ACSM1, ACSM3, ACTB, ACTG1, ACTN1, ADAM28, ADAMTS3, ADAMTS6, ADARB1, ADD2, ADGRE2, ADGRE5, AFF2, AFF3, AGAP1, AHCYL2, AHNAK, AHR, AHSP, AIG1, AKAP13, AKAP19, AKR1C1, AKR1C3, ALAS2, ALCAM, ALDH1A1, ALDH2, AMMECR1, ANGPT1, ANGPT2, ANK1, ANKH, ANKRD6, ANLN, ANP32E, ANTXR2, ANXA1, ANXA2, AOAH, APBA2, APOC1, APOE, APOLD1, APP, AREG, ARHGAP10, ARHGAP11A, ARHGAP11B, ARHGAP21, ARHGAP25, ARHGAP26, ARHGAP31, ARHGAP32, ARHGAP42, ARHGEF12, ARID5B, ARL15, ARL6IP1, ASAP1, ASF1B, ASPM, ATAD2, ATAD5, ATF3, ATF7IP2, ATP10A, ATP11A, ATP2B1, ATP2C1, ATP5IF1, ATP5MC1, ATP5MC3, ATP7B, ATP8B4, AURKA, AURKB, AUTS2, BACE2, BACH2, BANK1, BARD1, BASP1, BBS9, BCL2, BEX1, BHLHE40, BID, BIRC5, BLM, BLVRB, BMP2K, BOLA3, BRCA1, BRCA2, BRIP1, BRME1, BTG2, BUB1, BUB1B, C12orf75, C16orf95, C1QBP, CA1, CA2, CABLES1, CACNB2, CACYBP, CALM2, CALN1, CALR, CAMK1D, CAMKMT, CARD11, CARMIL1, CASK, CAST, CAT, CAVIN2, CCDC112, CCDC150, CCDC200, CCDC50, CCDC7, CCNA2, CCNB1, CCNB2, CCND3, CCNE2, CCSER1, CCT5, CCT6A, CD36, CD40LG, CD44, CD52, CD63, CD69, CD74, CD83, CDC20, CDC25C, CDC42BPA, CDC45, CDC6, CDCA2, CDCA3, CDCA4, CDCA5, CDCA8, CDH1, CDK1, CDK4, CDKN2D, CDKN3, CDR2, CDT1, CEBPB, CELF2, CENPA, CENPE, CENPF, CENPH, CENPK, CENPM, CENPN, CENPP, CENPU, CENPW, CENPX, CEP126, CEP128, CEP152, CFD, CHAF1A, CHEK1, CHRM3, CHST11, CIB2, CIITA, CIP2A, CIT, CITED2, CITED4, CKAP2L, CKB, CKS1B, CKS2, CLEC11A, CLSPN, CLU, CNKSR3, CNRIP1, CNTNAP2, COBLL1, COCH, COL6A5, COL6A6, CORO1A, COTL1, CPA3, CPB1, CPED1, CPPED1, CPQ, CPVL, CRACD, CRADD, CRIP1, CRPPA, CSF1, CSF2RB, CSKMT, CST3, CST7, CTDSPL, CTNNAL1, CTNNBL1, CTSZ, CTTN, CXADR, CXCR4, CYB5D2, CYBA, CYP7B1, CYTH3, CYTL1, DAAM1, DAB1, DACH1, DAD1, DAPP1, DDI2, DDIT4, DENND1A, DEPDC1, DEPTOR, DFFB, DGKD, DHFR, DHRS3, DIAPH2, DIAPH3, DISC1, DIXDC1, DLC1, DLG2, DLGAP5, DNA2, DNAH14, DNAJA4, DNAJC6, DNAJC9, DNM3, DNMT1, DNPH1, DOCK10, DOCK5, DPH6, DPP10, DSCC1, DST, DTL, DTWD2, DTYMK, DUSP1, DUT, DYNC2H1, DYNLL1, E2F1, E2F8, ECE1, ECT2, EEF1B2, EIF3A, EIF5A, ELL2, ELMO1, ELOVL6, ELOVL7, ELP4, EMILIN2, EMP3, EPB41L2, EPB42, EPCAM, EPOR, EPSTI1, EREG, ERG, ESCO2, ETV3, ETV6, EVI5, EXO1, EXOC6B, EXT1, FAAH2, FABP5, FAM107B, FAM13A, FAM171A1, FAM178B, FAM89A, FANCA, FANCC, FANCD2, FANCI, FBXL13, FBXL20, FBXO5, FBXW7, FCER1A, FCGR2A, FCGRT, FCHSD2, FECH, FEN1, FER, FERMT3, FGD4, FHIT, FHL1, FIGN, FKBP4, FNDC3B, FOS, FOSB, FOSL1, FOSL2, FOXM1, FOXO1, FREM1, FRY, FTH1, FXN, FYB1, GAD1, GADD45A, GADD45B, GAL, GALC, GALNT14, GAPDH, GATA1, GATA2, GCNT2, GFI1B, GINS2, GLOD5, GLRX, GLRX5, GLUL, GMNN, GMPR, GNAI1, GNG2, GNG7, GP1BB, GPC5, GPC6, GPHN, GPR155, GRB10, GRK3, GRTP1, GSTP1, GTSE1, GTSF1, GYPC, H1-0, H1-10, H1-2, H1-3, H1-4, H1-5, H2AC11, H2AC12, H2AC13, H2AC14, H2AC16, H2AC17, H2AC20, H2AC6, H2AX, H2AZ1, H2BC11, H2BC9, H3-3B, H3C10, H3C2, H3C3, H3C4, H3C7, H3C8, H4C3, H4C8, HAVCR2, HBA1, HBA2, HBB, HBD, HBG1, HBG2, HBQ1, HCST, HEBP1, HELLS, HERPUD1, HES6, HFM1, HIP1, HIVEP3, HJURP, HLA-DPA1, HLA-DPB1, HLA-DQB1, HLA-DRA, HLA-DRB1, HLTF, HMBS, HMGA1, HMGB1, HMGB2, HMGN2, HMGN5, HMMR, HNRNPA2B1, HNRNPAB, HNRNPLL, HOOK1, HPGDS, HSP90AA1, HSP90AB1, HSP90B1, HSPA1A, HSPA5, HSPA8, HSPD1, HSPE1, HSPH1, ID2, IER2, IFI27, IFI6, IFIT1, IFIT2, IFIT3, IFITM3, IGF2R, IGFBP2, IGFBP7, IGLL1, IKZF2, IL1B, IL1RAP, IL7, IMMP2L, INCENP, INPP4B, IQCH, IRF1, ISG15, ISOC2, ITGA2B, ITGA9, ITGB2, ITM2C, ITPR2, JAZF1, JUN, JUNB, KCNH2, KCNQ5, KCTD1, KEL, KHDRBS2, KIAA0825, KIAA1328, KIAA1958, KIF11, KIF14, KIF15, KIF18B, KIF20B, KIF23, KIF2C, KIF4A, KIFC1, KIT, KLF1, KLF6, KLHL13, KNL1, KSR1, KYNU, L3MBTL4, LAMA2, LAT, LCA5, LCP1, LDHA, LDLRAD3, LDLRAD4, LEF1, LEPR, LGALS1, LGALS3, LHFPL6, LIG1, LITAF, LMNA, LMNB1, LMO4, LPCAT3, LRIG1, LRMDA, LRRC75A, LRRC8C, LSP1, LST1, LTBP1, LXN, LYAR, LYN, LYZ, MACC1, MAD2L1, MAFF, MAGI3, MAK, MALRD1, MALT1, MAN1A1, MANF, MAP2K1, MAP2K2, MAP3K8, MARCHF3, MARCKS, MARCKSL1, MAST4, MASTL, MBOAT2, MCL1, MCM10, MCM3, MCM4, MCM5, MCM6, MCM7, MCTP1, MCTP2, MDM2, MECOM, MED12L, MEF2A, MEF2C, MEIS1, MELK, MGST1, MICAL2, MICOS10, MIF, MIMS2, MINPP1, MIPOL1, MITF, MKI67, MLLT3, MMRN1, MMS22L, MND1, MOB1B, MOB3B, MOK, MPC2, MPO, MPP7, MPST, MRPL12, MRPS34, MT-CO2, MT-CO3, MT-ND5, MT1E, MT1X, MT2A, MTCL1, MTHFD1L, MTSS1, MXD3, MYADM, MYBL2, MYC, MYH10, MYL4, MYO16, MYO1D, MYO1F, NAA38, NAALADL2, NAMPT, NASP, NCAPG, NCAPG2, NCAPH, NCKAP1, NCS1, NDC1, NDC80, NDFIP2, NDUFS5, NECAB1, NEDD4L, NEK2, NFIA, NFIL3, NFKB1, NFKBIA, NFKBIZ, NHSL1, NIBAN1, NKAIN2, NLGN1, NME1, NME4, NMNAT3, NMU, NOP10, NPW, NR4A1, NR4A2, NUCKS1, NUCLEOLIN, NUF2, NUP62CL, NUSAP1, OASL, OAT, ODC1, OPHN1, ORC1, ORC6, OSBPL3, OSBPL6, P2RY14, P2RY8, PA2G4, PAG1, PALM2AKAP2, PAM, PARD3B, PARP8, PBK, PBX1, PCED1B, PCLAF, PCNA, PDE3B, PDE4D, PDE7A, PDGFD, PDIA6, PDLIM1, PDLIM5, PDZD2, PDZD8, PEAK1, PECAM1, PFN1, PHTF1, PIEZO2, PIK3AP1, PIK3CD, PIK3R1, PIP4K2A, PIP5K1B, PITPNC1, PKIA, PKLR, PKM, PLAC8, PLAGL1, PLCB1, PLCB4, PLD1, PLEK, PLEKHG1, PLIN2, PLS1, PLXDC2, PMAIP1, PNMT, POLA1, POLE, POLE2, POLQ, POLR2L, PPIA, PPIF, PPM1H, PPM1L, PPP1R12B, PPP1R14A, PPP1R16B, PPP1R9A, PRC1, PRDX1, PRDX2, PRELID1, PRIM2, PRKAR2B, PRKCB, PRKCE, PRKDC, PRKG1, PRKG2, PRKN, PROM1, PRR11, PRSS57, PRTFDC1, PSD3, PSTPIP2, PTH2R, PTK2, PTMA, PTMS, PTPRD, PTPRE, PTPRJ, PTTG1, PUDP, QTMAN, RAB11FIP1, RAB27B, RAB32, RACGAP1, RAD51, RAD51AP1, RAD51B, RAN, RANBP1, RANBP17, RAP1GAP2, RAPGEF1, RASA3, RASAL2, RBL1, RBPMS2, RCAN3, RCSD1, REXO2, RFESD, RFX2, RFX3, RGCC, RGS16, RGS18, RGS2, RHAG, RHOB, RIF1, RIPOR3, RNASE1, RNF130, RNF220, RNLS, ROBO1, RPL22L1, RPS6KA5, RRM1, RRM2, RTTN, RUNX2, RUNX3, RXFP1, RYR3, S100A10, S100A11, S100A4, S100A6, SACK1D, SAE1, SAMD12, SAMHD1, SAMSN1, SAT1, SBF2, SCGB2B2, SCPEP1, SDF2L1, SEC24D, SEL1L3, SELENBP1, SEMA3C, SEMA4D, SERPINB1, SERPINB9, SERPINE2, SFMBT1, SFMBT2, SGIP1, SGPP1, SH3BGRL3, SHCBP1, SIPA1L1, SKA3, SKAP1, SKI, SLC12A6, SLC14A1, SLC15A4, SLC16A9, SLC22A10, SLC22A15, SLC22A23, SLC24A3, SLC25A21, SLC2A1, SLC2A13, SLC2A14, SLC2A3, SLC38A1, SLC39A11, SLC39A8, SLC40A1, SLC43A2, SLC44A1, SLC4A4, SLC66A2, SLC7A5, SLC8A3, SLC9A9, SLCO3A1, SMC1A, SMC2, SMC4, SMIM1, SMIM10, SMIM24, SMYD3, SNCA, SNRPG, SNTB1, SNX25, SOD1, SORBS1, SORL1, SOS1, SOX4, SPC24, SPC25, SPECC1, SPI1, SPIRE1, SPRED1, SPRED2, SPTA1, SPTB, SRGN, SRM, SSX2IP, ST6GAL2, ST6GALNAC1, ST8SIA6, STARD9, STAT1, STAT4, STIL, STK33, STMN1, STON2, STXBP5, SUCLG2, SUMF1, SUPT16H, SUPT3H, SVIL, SYCP2L, SYNGR1, TACC3, TAF4B, TAFA2, TAMALIN, TANC1, TANC2, TBC1D32, TCF4, TCF7L2, TENT5A, TESC, TEX14, TFDP1, TFPI, TFR2, TFRC, TGFB1, TGFBR2, THRB, TIMP1, TIMP3, TIPARP, TK1, TLCD4, TLE1, TLE4, TMEFF2, TMEM117, TMEM131L, TMEM141, TMEM14B, TMEM14C, TMEM164, TMEM63C, TMOD1, TMPO, TMSB10, TMSB4X, TNFAIP3, TNFAIP8, TNFRSF21, TNFSF13B, TNIK, TOMM40, TOP2A, TOX, TPI1, TPK1, TPM1, TPM4, TPSAB1, TPSB2, TPST1, TPX2, TRERF1, TRIB2, TRIM24, TROAP, TSC22D3, TSPAN14, TSPAN5, TST, TTC27, TTC28, TTC7A, TTK, TUBA1A, TUBA1B, TUBA1C, TUBA4A, TUBB, TUBB2A, TUBB4B, TUBB6, TXK, TXNIP, TYMS, UBAC1, UBE2C, UBE2E2, UBE2S, UBE2T, UGCG, UGGT2, UHRF1, UNG, UROD, VASP, VCL, VEGFA, VIM, VWDE, WDFY3, WDHD1, WDR62, WDR76, WIPF3, WRN, WWC2, WWOX, XK, XKR6, XRCC2, YBX1, ZBTB16, ZBTB20, ZC4H2, ZCCHC7, ZEB1, ZEB2, ZFP36, ZFP36L1, ZFP36L2, ZFPM2, ZGRF1, ZHX3, ZMYND8, ZNF331, ZNF367, ZNF385D, ZNF438, ZNF704, ZNF804A, ZNF804B, ZSWIM5, ZWINT
Column: 41588_2026_2751_MOESM4_ESM.xlsx-Table_S5-_DEA_EP-Supplementary_Table_5_Differential_Gene_Expression_Analysis_-_IFNa-treated_versus_baseline_CD34_cells_per_celltype

Genes (1106): ABCA1, ABCB1, ABCC4, ABCC5, ABCG1, ABHD17C, ABHD3, ABR, ABTB3, ACSL4, ACSM3, ACTB, ACTG1, ACTN1, ADAM19, ADAM28, ADAMTS6, ADARB1, ADGRE2, ADGRE5, ADGRG5, ADGRG6, AFF2, AFF3, AHCYL2, AHNAK, AHR, AIG1, AKAP13, AKAP19, AKR1C3, ALCAM, ALDH1A1, ALDH2, AMMECR1, ANGPT1, ANGPT2, ANK3, ANKH, ANKRD6, ANLN, ANO5, ANP32E, ANTXR2, ANXA1, ANXA2, AOAH, AP1S3, APBB2, APOLD1, APP, AREG, ARHGAP10, ARHGAP11A, ARHGAP11B, ARHGAP21, ARHGAP25, ARHGAP26, ARHGAP31, ARHGAP32, ARHGAP42, ARID5B, ARL15, ARL4C, ARL6IP1, ARSI, ASAP1, ASF1B, ASPM, ATAD2, ATAD5, ATF3, ATF7IP2, ATP10A, ATP10D, ATP11A, ATP2B1, ATP2C1, ATP5IF1, ATP5MC1, ATP5MC3, ATP8B4, AURKB, AUTS2, AVP, AZU1, BAALC, BACH2, BAHCC1, BANK1, BARD1, BASP1, BBS9, BCAR3, BCL2, BEX1, BHLHE40, BICC1, BID, BIRC5, BLM, BLVRB, BMP2K, BMPR1B, BOLA3, BRCA1, BRCA2, BRIP1, BTG2, BUB1, BUB1B, C12orf75, C1QBP, C1QTNF4, CA2, CABLES1, CACNA1D, CACNB2, CACNB4, CACYBP, CALCRL, CALM2, CALN1, CALR, CAMK1D, CAMKMT, CARD11, CARMIL1, CASK, CAST, CAT, CAVIN2, CCDC112, CCDC150, CCDC200, CCDC50, CCDC7, CCNA2, CCNB1, CCNB2, CCND3, CCNE2, CCSER1, CCT5, CCT6A, CD44, CD48, CD52, CD63, CD69, CD74, CD79B, CD83, CD9, CD96, CDC25C, CDC42BPA, CDC42BPB, CDC45, CDC6, CDCA2, CDCA4, CDCA5, CDCA8, CDH2, CDK1, CDK4, CDKN1A, CDKN1C, CDKN2D, CDKN3, CDR2, CDT1, CEBPA, CEBPB, CEBPD, CELF2, CEMIP, CENPA, CENPE, CENPF, CENPH, CENPK, CENPM, CENPN, CENPP, CENPU, CENPW, CENPX, CEP112, CEP126, CEP128, CEP152, CFD, CHAF1A, CHEK1, CHRM3, CHST11, CIITA, CIP2A, CIT, CITED2, CITED4, CKAP2L, CKB, CKS1B, CKS2, CLDN10, CLEC11A, CLEC12A, CLEC7A, CLSPN, CLU, CMTM8, CNKSR3, COBLL1, COL24A1, CORO1A, COTL1, CPA3, CPED1, CPPED1, CPQ, CPVL, CRACD, CRADD, CREB5, CRHBP, CRIM1, CRIP1, CRPPA, CRYBG1, CSF2RA, CSF3R, CSGALNACT1, CSKMT, CST3, CST7, CTDSPL, CTNNAL1, CTNNBL1, CTSG, CTSZ, CUBN, CXCL2, CXCL8, CXCR4, CYB5D2, CYBA, CYP7B1, CYRIA, CYTH3, CYTH4, CYTL1, DAAM1, DAB1, DACH1, DAD1, DAPP1, DCLK2, DDI2, DDIT4, DENND1A, DEPTOR, DFFB, DGKD, DGKH, DHFR, DHRS3, DIAPH2, DIAPH3, DISC1, DIXDC1, DLC1, DLG2, DNA2, DNAH14, DNAJA4, DNAJC6, DNAJC9, DNM3, DNMT1, DNPH1, DNTT, DOCK1, DOCK10, DOCK3, DOCK4, DOCK5, DPH6, DPP10, DPYSL3, DSCC1, DST, DTL, DTWD2, DTYMK, DUSP1, DUSP2, DUSP6, DUT, DYNC2H1, DYNLL1, E2F1, E2F7, E2F8, EBF4, ECE1, ECT2, EEF1B2, EEPD1, EIF3A, EIF5A, ELANE, ELL2, ELMO1, ELN, ELOVL6, ELOVL7, ELP4, EMILIN2, EMP1, EMP3, ENPP2, EPB41L2, EPB41L3, EPS8, EPSTI1, EREG, ERG, ESCO2, ESR1, ETV3, ETV6, EVI5, EXO1, EXOC6B, EXT1, FAAH2, FABP5, FAM107B, FAM111B, FAM13A, FAM89A, FANCA, FANCC, FANCD2, FANCI, FBXL13, FBXL20, FBXO5, FBXW7, FCER1G, FCGRT, FCHSD2, FECH, FEN1, FER, FERMT3, FGD4, FGFR1, FHIT, FHL1, FIGN, FKBP4, FLT3, FNDC3B, FOS, FOSB, FOSL1, FOSL2, FOXM1, FOXO1, FREM1, FRY, FTH1, FXN, FYB1, GADD45A, GADD45B, GALC, GALNT14, GALNT3, GAPDH, GAS2, GAS7, GATA2, GCNT2, GINS2, GLRX, GLRX5, GLUL, GMNN, GMPR, GNAI1, GNG11, GNG2, GNG7, GPAT3, GPC5, GPC6, GPHN, GPR155, GPRIN3, GRAMD1B, GRB10, GRIP1, GRK3, GRK5, GSN, GSTP1, GTSE1, GTSF1, GYPC, H1-0, H1-10, H1-2, H1-3, H1-4, H1-5, H2AC11, H2AC12, H2AC14, H2AC16, H2AC17, H2AC20, H2AC6, H2AX, H2AZ1, H3-3B, H3C10, H3C2, H3C4, H3C8, H4C3, HAVCR2, HBB, HBD, HBEGF, HCK, HCST, HDAC9, HDX, HEBP1, HELLS, HEMGN, HERPUD1, HFM1, HGF, HIP1, HIVEP3, HLA-DPA1, HLA-DPB1, HLA-DQA1, HLA-DQB1, HLA-DRA, HLA-DRB1, HLTF, HMBS, HMGA1, HMGB1, HMGB2, HMGN2, HMGN5, HNRNPA2B1, HNRNPAB, HNRNPLL, HOPX, HPGD, HPGDS, HRH2, HSP90AA1, HSP90AB1, HSP90B1, HSPA1A, HSPA5, HSPA8, HSPD1, HSPE1, HSPH1, ICAM1, ID1, ID2, IER2, IER3, IFI27, IFI30, IFI6, IFIT1, IFIT2, IFIT3, IFITM3, IGF2R, IGFBP2, IGFBP7, IGLL1, IKZF2, IL12RB2, IL1B, IL1RAP, IL7, IMMP2L, INCENP, INPP4B, IQCH, IQCJ-SCHIP1, IRF1, ISG15, ISOC2, ITGA2, ITGA9, ITGAL, ITGB2, ITGB8, ITM2C, ITPR2, ITSN1, JAM3, JAML, JUN, JUNB, KAZN, KCNQ5, KCNT2, KHDRBS2, KHDRBS3, KIAA0825, KIAA1328, KIAA1958, KIF11, KIF14, KIF15, KIF20B, KIF23, KIF26B, KIF2C, KIF4A, KIFC1, KIT, KLF2, KLF6, KLHL13, KNL1, KSR1, KYNU, L3MBTL4, LAMA2, LCP1, LDHA, LDLRAD4, LEPR, LGALS1, LHFPL6, LIG1, LITAF, LMNA, LMNB1, LMO4, LPCAT3, LRIG1, LRMDA, LRRC26, LRRC75A, LRRC8C, LSP1, LST1, LTB, LXN, LYAR, LYN, LYZ, MACC1, MAD2L1, MAFF, MAGI2, MAGI3, MAK, MALRD1, MALT1, MAMDC2, MAML2, MAN1A1, MANF, MAP2K1, MAP2K2, MAP3K8, MARCHF3, MARCKS, MARCKSL1, MAST4, MASTL, MBOAT2, MCL1, MCM10, MCM3, MCM4, MCM5, MCM6, MCM7, MCOLN2, MCTP1, MCTP2, MDFIC, MDK, MDM2, MECOM, MED12L, MEF2A, MEF2C, MEI4, MEIS1, MELK, MGST1, MICAL2, MICOS10, MIF, MIMS2, MINPP1, MIPOL1, MKI67, MLLT3, MMRN1, MMS22L, MND1, MOB1B, MOB3B, MOK, MPC2, MPO, MPP7, MPST, MRPL12, MRPS34, MT-CO2, MT-CO3, MT-ND5, MT1X, MT2A, MTHFD1L, MXD3, MYADM, MYBL2, MYC, MYCN, MYH10, MYLK, MYO1D, MYO1E, MYO1F, MZB1, NAA38, NAALADL2, NAMPT, NASP, NAV1, NBEA, NCALD, NCAPG, NCAPG2, NCAPH, NDC1, NDC80, NDUFS5, NEDD4L, NEDD9, NEGR1, NEK10, NEK11, NFIA, NFIL3, NFKB1, NFKBIA, NFKBIZ, NHSL1, NIBAN1, NKAIN2, NKG7, NLGN1, NME1, NME4, NMNAT3, NOP10, NOS1AP, NPDC1, NPW, NR4A1, NR4A2, NR4A3, NRG4, NRGN, NUCKS1, NUCLEOLIN, NUF2, NUSAP1, OASL, OAT, ODC1, OPHN1, ORC1, ORC6, OSBPL3, OSM, OTULINL, P2RY14, P2RY8, PA2G4, PAG1, PALD1, PALM2AKAP2, PAM, PARD3, PARD3B, PARP8, PBX1, PCBP3, PCDH9, PCED1B, PCLAF, PCNA, PCSK5, PDE1A, PDE3B, PDE4B, PDE4D, PDE5A, PDE7A, PDE7B, PDGFD, PDIA6, PDLIM1, PDLIM5, PDZD2, PDZD8, PEAK1, PECAM1, PFN1, PHGDH, PHLDB2, PHTF1, PIEZO2, PIK3AP1, PIK3CD, PIK3R1, PIK3R5, PIP4K2A, PIP5K1B, PITPNC1, PKIA, PKM, PLAC8, PLAGL1, PLAUR, PLCB1, PLCB4, PLD1, PLD4, PLEK, PLIN2, PLXDC2, PMAIP1, POLA1, POLE, POLE2, POLQ, POLR2L, POU2F2, PPIA, PPIF, PPM1H, PPM1L, PPP1R12B, PPP1R16B, PPP1R9A, PPP2R2B, PPP2R3A, PRAG1, PRAM1, PRC1, PRDX1, PRDX2, PRELID1, PREX2, PRIM2, PRKAR2B, PRKCA, PRKCB, PRKCE, PRKDC, PRKG1, PRKG2, PRKN, PROM1, PRR11, PRR16, PRSS57, PRTFDC1, PRTN3, PSD3, PSTPIP2, PTGS2, PTK2, PTMA, PTMS, PTPN14, PTPRD, PTPRE, PTPRJ, PTPRM, PTTG1, PUDP, QTMAN, RAB11FIP1, RAB27B, RAB31, RAB32, RACGAP1, RAD51, RAD51AP1, RAD51B, RAN, RANBP1, RANBP17, RAP1GAP2, RAPGEF1, RASA3, RASAL2, RASGRP3, RASSF8, RBL1, RBM47, RBPMS, RCAN3, RCSD1, RETREG1, REXO2, RFX2, RFX3, RFX8, RGCC, RGS1, RGS16, RGS2, RHEX, RHOB, RIF1, RIN2, RNASE2, RNF130, RNF150, RNF220, RNLS, ROBO1, RORA, RPL22L1, RPS6KA2, RPS6KA5, RRM1, RRM2, RTTN, RUNX2, RUNX3, RXFP1, S100A10, S100A11, S100A4, S100A6, S100Z, SAE1, SAMD12, SAMD4A, SAMHD1, SAMSN1, SAT1, SBF2, SCD5, SCGB2B2, SCML4, SCPEP1, SDF2L1, SDK2, SEC24D, SEL1L3, SELL, SEMA4D, SERPINB1, SERPINB8, SERPINB9, SERPINE2, SETBP1, SFMBT2, SGCZ, SGIP1, SGPP1, SH3BGRL3, SH3BP5, SH3RF3, SHCBP1, SHROOM4, SIPA1L1, SKA3, SKAP1, SKI, SLA, SLC12A6, SLC15A4, SLC1A3, SLC22A15, SLC2A1, SLC2A13, SLC2A3, SLC2A5, SLC38A1, SLC39A11, SLC39A8, SLC40A1, SLC43A2, SLC44A1, SLC66A2, SLC7A5, SLC8A3, SLC9A9, SLCO3A1, SLCO5A1, SMC1A, SMC2, SMC4, SMIM10, SMIM14, SMIM24, SMYD3, SNCA, SNRPG, SNTB1, SOCS3, SOD1, SORBS1, SORL1, SOS1, SOX4, SPC24, SPC25, SPECC1, SPI1, SPINK2, SPIRE1, SPNS3, SPOCK3, SPRED1, SPRED2, SPSB1, SRGAP3, SRGN, SRM, SSX2IP, ST3GAL6, ST6GALNAC3, ST8SIA6, STARD9, STAT1, STAT4, STIL, STK32B, STK33, STMN1, STON2, STOX2, STPG2, STXBP5, SUMF1, SUPT16H, SUPT3H, SVIL, SYNGR1, SYT1, SYTL3, TACC3, TAF4B, TAFA2, TAMALIN, TANC1, TANC2, TASL, TBC1D32, TBC1D8, TCF4, TCF7L2, TENT5A, TESC, TEX14, TFDP1, TFPI, TFRC, TGFB1, TGFBR2, THRB, TIAM1, TIGAR, TIMP1, TIPARP, TK1, TLE4, TMEM117, TMEM131L, TMEM141, TMEM14B, TMEM14C, TMEM163, TMEM164, TMPO, TMSB10, TMSB4X, TMTC2, TNFAIP3, TNFAIP8, TNFRSF10C, TNFRSF21, TNFRSF4, TNFSF13B, TNIK, TOMM40, TOP2A, TOX, TPI1, TPK1, TPM1, TPM4, TPSAB1, TPSB2, TPST1, TPX2, TRERF1, TRH, TRIM2, TRIM24, TSC22D3, TSPAN14, TSPAN5, TSPOAP1, TST, TTC27, TTC28, TTC7A, TTK, TTLL7, TTN, TUBA1A, TUBA1B, TUBA1C, TUBB, TUBB4B, TUBB6, TXK, TXNIP, TYMS, TYROBP, UBAC1, UBASH3B, UBE2C, UBE2E2, UBE2S, UBE2T, UGGT2, UHRF1, UNG, UPP1, UROD, UST, VASP, VCL, VEGFA, VIM, VPREB1, VWDE, WDFY3, WDHD1, WDR49, WDR62, WDR76, WRN, WWC2, WWOX, XKR6, XRCC2, YBX1, ZBTB16, ZBTB20, ZC3H12B, ZC4H2, ZCCHC7, ZEB1, ZEB2, ZFP36, ZFP36L1, ZFP36L2, ZFYVE28, ZGRF1, ZHX3, ZMYND8, ZNF331, ZNF367, ZNF385D, ZNF438, ZNF704, ZNF804A, ZSWIM5, ZWINT
Column: 41588_2026_2751_MOESM4_ESM.xlsx-Table_S5-_DEA_GMP-Supplementary_Table_5_Differential_Gene_Expression_Analysis_-_IFNa-treated_versus_baseline_CD34_cells_per_celltype

Genes (1020): ABCA1, ABCB1, ABCC4, ABCC5, ABCG1, ABHD17C, ABHD3, ABR, ABTB3, ACSL4, ACSM3, ACTB, ACTG1, ACTN1, ADAM28, ADAMTS6, ADARB1, ADGRB3, ADGRE2, ADGRE5, ADGRG5, ADGRG6, AFF3, AHCYL2, AHNAK, AHR, AIG1, AKAP12, AKAP13, AKAP19, AKAP6, AKR1C3, ALCAM, ALDH1A1, ALDH2, AMMECR1, ANGPT1, ANGPT2, ANK3, ANKH, ANKRD6, ANP32E, ANTXR2, ANXA1, ANXA2, AOAH, APBB2, APOLD1, APP, AR, AREG, ARHGAP10, ARHGAP11A, ARHGAP11B, ARHGAP21, ARHGAP25, ARHGAP26, ARHGAP31, ARHGAP32, ARHGEF12, ARID5B, ARL15, ARL6IP1, ARSI, ASAP1, ATAD2, ATAD5, ATF3, ATF7IP2, ATP10A, ATP10D, ATP11A, ATP2B1, ATP2C1, ATP5IF1, ATP5MC1, ATP5MC3, ATP8B4, AUTS2, AVP, AXL, BAALC, BACE2, BACH2, BAHCC1, BANK1, BARD1, BASP1, BBS9, BCAR3, BCL2, BEX1, BHLHE40, BID, BLM, BLVRB, BMP2K, BMP6, BMPR1B, BOLA3, BRCA1, BRCA2, BRIP1, BTG2, BUB1B, C12orf75, C1QBP, C1QTNF4, CA1, CA2, CA3, CABLES1, CACNA1D, CACNB2, CACYBP, CALCRL, CALM2, CALN1, CALR, CAMK1D, CAMKMT, CARD11, CARMIL1, CASK, CAST, CAT, CAVIN2, CCDC112, CCDC200, CCDC50, CCDC7, CCND3, CCSER1, CCT5, CCT6A, CD44, CD48, CD52, CD63, CD69, CD74, CD79B, CD83, CD9, CDC42BPA, CDC42BPB, CDCA4, CDH2, CDK4, CDKN1A, CDKN1C, CDKN2D, CDR2, CDT1, CEBPB, CELF2, CEMIP, CENPE, CENPF, CENPH, CENPK, CENPN, CENPP, CENPU, CENPW, CENPX, CEP112, CEP126, CEP128, CEP152, CHAF1A, CHEK1, CHRM2, CHRM3, CHST11, CIITA, CIP2A, CITED2, CITED4, CKB, CKS1B, CKS2, CLDN10, CLEC11A, CLEC7A, CLSPN, CLU, CMTM8, CNKSR3, CNTN4, CNTNAP2, COBLL1, COL24A1, COL5A1, CORO1A, COTL1, CPED1, CPPED1, CPQ, CPVL, CRACD, CRADD, CREB5, CRHBP, CRIM1, CRIP1, CRPPA, CRYBG1, CSF3R, CSKMT, CST3, CTDSPL, CTNNAL1, CTNNBL1, CTSZ, CUBN, CXCL2, CXCL3, CXCL8, CXCR4, CYB5D2, CYBA, CYP7B1, CYRIA, CYTH3, CYTH4, CYTL1, DAAM1, DAB1, DACH1, DAD1, DAPP1, DDIT4, DENND1A, DEPTOR, DGKD, DGKH, DHFR, DHRS3, DIAPH2, DIAPH3, DISC1, DIXDC1, DLG2, DNAH14, DNAJA4, DNAJC6, DNAJC9, DNM3, DNMT1, DNPH1, DOCK1, DOCK10, DOCK3, DOCK4, DOCK5, DOK5, DOK6, DPH6, DPP10, DPYSL3, DSCC1, DST, DTL, DTWD2, DTYMK, DUSP1, DUSP2, DUSP6, DUT, DYNC1I1, DYNC2H1, DYNLL1, EBF1, EBF4, ECE1, EEF1B2, EEPD1, EGFL6, EIF3A, EIF5A, ELL2, ELMO1, ELN, ELOVL6, ELOVL7, ELP4, EMCN, EMILIN2, EMP1, EMP3, ENPP2, EPB41L2, EPB41L3, EPSTI1, EREG, ERG, ESR1, ETV3, ETV6, EVI5, EXOC6B, EXT1, FAAH2, FABP5, FAM107B, FAM13A, FANCA, FANCC, FANCD2, FANCI, FBXL13, FBXL20, FBXW7, FCER1G, FCGRT, FCHSD2, FECH, FEN1, FER, FERMT3, FGD4, FGFR1, FHIT, FHL1, FIGN, FKBP4, FLT3, FNDC3B, FOS, FOSB, FOSL1, FOSL2, FOXO1, FREM1, FRY, FTH1, FXN, GADD45A, GADD45B, GALC, GALNT14, GALNT3, GALNTL6, GAPDH, GAS2, GAS7, GATA2, GCNT2, GLRX, GLRX5, GLUL, GMNN, GMPR, GNAI1, GNG11, GNG2, GNG7, GP1BB, GPAT3, GPC5, GPC6, GPHN, GPRIN3, GRAMD1B, GRB10, GRIP1, GRK3, GRK5, GSN, GSTP1, GYPC, H1-0, H1-10, H1-2, H1-3, H1-4, H1-5, H2AC11, H2AC12, H2AC16, H2AC17, H2AC20, H2AC6, H2AX, H2AZ1, H3-3B, H3C2, H3C4, H4C3, H4C8, HBB, HBD, HCST, HDAC9, HDX, HEBP1, HELLS, HEMGN, HERPUD1, HFM1, HGF, HIP1, HIVEP3, HLA-DPA1, HLA-DPB1, HLA-DQA1, HLA-DQB1, HLA-DRA, HLA-DRB1, HLF, HLTF, HMGA1, HMGB1, HMGB2, HMGN2, HMGN5, HNRNPA2B1, HNRNPAB, HNRNPLL, HOPX, HPGD, HPGDS, HSP90AA1, HSP90AB1, HSP90B1, HSPA1A, HSPA5, HSPA8, HSPD1, HSPE1, HSPH1, ID1, ID2, ID3, IER2, IER3, IFI6, IFIT1, IFIT2, IFIT3, IFITM3, IGF2R, IGFBP7, IGLL1, IKZF2, IL12RB2, IL1B, IL1RAP, IL2RA, IMMP2L, INPP4B, IQCJ-SCHIP1, IRF1, ISG15, ISOC2, ITGA2, ITGA9, ITGAL, ITGB2, ITGB5, ITGB8, ITM2C, ITPR2, JAM3, JAML, JUN, JUNB, KCNQ5, KCNT2, KHDRBS2, KIAA0825, KIAA1328, KIAA1958, KIF11, KIF14, KIF20B, KIT, KLF2, KLF6, KLHL13, KNL1, KSR1, KYNU, L3MBTL4, LAMA2, LCA5, LCP1, LDHA, LDLRAD4, LEPR, LGALS1, LHFPL6, LIG1, LIMCH1, LITAF, LMNA, LMNB1, LMO4, LPCAT3, LRIG1, LRMDA, LRP1B, LRRC4C, LRRC75A, LRRC8C, LSP1, LST1, LTB, LXN, LYAR, LYN, LYZ, MACC1, MAD2L1, MAFF, MAGI2, MAGI3, MAK, MALRD1, MALT1, MAMDC2, MAML2, MAN1A1, MANF, MAP2K1, MAP2K2, MAP3K8, MARCHF3, MARCKS, MARCKSL1, MAST4, MASTL, MB21D2, MBOAT2, MCL1, MCM3, MCM4, MCM5, MCM6, MCM7, MCOLN2, MCTP1, MCTP2, MDFIC, MDK, MDM2, ME1, MECOM, MED12L, MEF2A, MEF2C, MEI4, MEIS1, MGST1, MICOS10, MIF, MIMS2, MIPOL1, MLF1, MLLT3, MMRN1, MMS22L, MOB1B, MOB3B, MOK, MPC2, MPO, MPP7, MPST, MRPL12, MRPS34, MT-CO2, MT-CO3, MT-ND5, MT1X, MT2A, MTCL1, MTHFD1L, MYADM, MYCN, MYH10, MYO1D, MYO1E, MYO1F, MZB1, NAA38, NAALADL2, NAMPT, NASP, NAV1, NBEA, NCALD, NCAPG2, NCKAP1, NDC1, NDC80, NDUFS5, NEDD4L, NEGR1, NEK11, NFIA, NFIB, NFIL3, NFKB1, NFKBIA, NFKBIZ, NHSL1, NIBAN1, NKAIN2, NKG7, NLGN1, NME1, NME4, NMNAT3, NOP10, NOS1AP, NPAS3, NPDC1, NPW, NR4A1, NR4A2, NR4A3, NRGN, NRXN3, NUCKS1, NUCLEOLIN, NUSAP1, OASL, OAT, ODC1, OPHN1, ORC6, OSBPL3, OTUD7A, OTULINL, P2RY14, P2RY8, PA2G4, PACRG, PALM2AKAP2, PAM, PARD3, PARD3B, PARP8, PBX1, PCBP3, PCDH9, PCED1B, PCLAF, PCLO, PCNA, PCSK5, PDE1C, PDE3A, PDE4B, PDE4D, PDE5A, PDE7A, PDGFA, PDGFD, PDIA6, PDLIM1, PDLIM5, PDZD2, PDZD8, PDZRN4, PEAK1, PECAM1, PFN1, PHGDH, PHLDB2, PHTF1, PIEZO2, PIK3AP1, PIK3CD, PIK3R1, PIK3R5, PIP4K2A, PIP5K1B, PITPNC1, PKIA, PKM, PLAC8, PLAGL1, PLAUR, PLCB1, PLCB4, PLEK, PLIN2, PLXDC2, PMAIP1, POLA1, POLE, POLE2, POLQ, POLR2L, POU2F2, PPIA, PPIF, PPM1H, PPM1L, PPP1R12B, PPP1R16B, PPP1R9A, PPP2R2B, PPP2R3A, PRAM1, PRC1, PRDM16, PRDX1, PRDX2, PRELID1, PREX2, PRIM2, PRKAR2B, PRKCA, PRKCB, PRKCE, PRKDC, PRKG1, PRKG2, PRKN, PROM1, PRR16, PRSS57, PRTFDC1, PRTN3, PSD3, PSTPIP2, PTGS2, PTK2, PTMA, PTMS, PTPN14, PTPRD, PTPRE, PTPRJ, PTPRM, PTTG1, PUDP, QTMAN, RAB11FIP1, RAB27B, RAB31, RAB32, RAD51B, RAN, RANBP1, RANBP17, RAP1GAP2, RAPGEF1, RASA3, RASAL2, RASSF8, RBL1, RBM47, RBPMS, RCAN3, RCSD1, REXO2, RFX2, RFX3, RGCC, RGS1, RGS18, RGS2, RHEX, RHOB, RIF1, RIN2, RIPOR3, RNF130, RNF150, RNF220, RNLS, ROBO1, RORA, RPL22L1, RPS6KA2, RPS6KA5, RPS6KA6, RRM1, RTN2, RTTN, RUNX2, RUNX3, RXFP1, S100A10, S100A11, S100A4, S100A6, S100Z, SAE1, SAMD12, SAMD4A, SAMHD1, SAMSN1, SAT1, SBF2, SCD5, SCGB2B2, SCML4, SDF2L1, SEC24D, SEL1L3, SELL, SELP, SEMA3C, SEMA4D, SERPINB1, SERPINB8, SERPINB9, SERPINE2, SETBP1, SFMBT2, SGCZ, SGIP1, SGPP1, SH3BGRL3, SH3BP5, SH3GL3, SHROOM4, SIPA1L1, SKAP1, SKI, SLA, SLC12A6, SLC15A4, SLC22A15, SLC24A3, SLC2A13, SLC2A3, SLC2A5, SLC35F3, SLC38A1, SLC39A11, SLC39A8, SLC40A1, SLC41A2, SLC43A2, SLC44A1, SLC66A2, SLC7A5, SLC8A3, SLC9A9, SLCO3A1, SLCO5A1, SMC1A, SMC2, SMC4, SMIM14, SMIM24, SMYD3, SNCA, SNED1, SNRPG, SNTB1, SNX25, SOCS3, SOD1, SORBS1, SORL1, SOS1, SOX4, SPECC1, SPI1, SPINK2, SPIRE1, SPNS3, SPOCK3, SPRED1, SPRED2, SPSB1, SRGAP1, SRGN, SRM, SSX2IP, ST3GAL6, ST6GALNAC3, ST8SIA6, STARD9, STAT1, STAT4, STIL, STK32B, STK33, STMN1, STON2, STOX2, STPG2, STXBP5, SUCLG2, SUMF1, SUPT16H, SUPT3H, SVIL, SYNE2, SYNGR1, SYTL3, TACC3, TAF4B, TAFA2, TAMALIN, TANC1, TANC2, TBC1D32, TCEAL2, TCF4, TCF7L2, TENT5A, TEX14, TFDP1, TFPI, TFRC, TGFB1, TGFBR2, THRB, TIAM1, TIGAR, TIMP1, TIMP3, TIPARP, TLE4, TMEM117, TMEM131L, TMEM141, TMEM14B, TMEM14C, TMEM163, TMEM164, TMEM200A, TMOD1, TMPO, TMSB10, TMSB4X, TMTC2, TNFAIP3, TNFAIP8, TNFRSF21, TNFSF13B, TNIK, TOMM40, TOX, TPI1, TPK1, TPM1, TPM2, TPM4, TPST1, TPX2, TRERF1, TRHDE, TRIM2, TRIM24, TSC22D3, TSPAN14, TSPAN5, TTC27, TTC28, TTC7A, TTLL7, TUBA1A, TUBA1B, TUBA1C, TUBB, TUBB4B, TUBB6, TXK, TXNIP, TYMS, TYROBP, UBAC1, UBASH3B, UBE2E2, UBE2S, UGGT2, UNG, UPP1, UROD, UST, VASP, VCL, VEGFA, VIM, VWDE, VWF, WDFY3, WDHD1, WDR49, WDR76, WIPF3, WRN, WWC2, WWOX, XIRP2, XKR6, YBX1, ZBTB16, ZBTB20, ZC3H12B, ZC4H2, ZCCHC7, ZEB1, ZEB2, ZFP36, ZFP36L1, ZFP36L2, ZFYVE28, ZGRF1, ZHX3, ZMYND8, ZNF331, ZNF367, ZNF385D, ZNF438, ZNF704, ZNF804A, ZNF804B, ZSWIM5
Column: 41588_2026_2751_MOESM4_ESM.xlsx-Table_S5-_DEA_HSC-Supplementary_Table_5_Differential_Gene_Expression_Analysis_-_IFNa-treated_versus_baseline_CD34_cells_per_celltype

Paper: PMC13754601 (part 2 of 19)
